Paper: PMC2819320
Source: Rummagene, which extracts columns of genes from supplementary tables. Genes are given as human symbols even where the study used another organism, and not in the table's order.

Column: v1.xml-Table_2-Antibody
Genes (14): CD8A, MME, CD2, NCAM1, CD5, FUT4, CXCL13, CD4, TNFRSF8, CR2, ALK, SPN, TIA1, CD7
